Paper: PMC10858134
Gene lists read by software from the paper's tables and supplementary files (Rummagene). Names were converted to human gene symbols, whatever the organism studied; row order is not kept.

Column: 432_2024_Article_5616.nxml-Table_1-Gene_symbol
Genes (14): OAS2 IFIT2 CMPK2 CMTM1 BEST1 CXCL11 SLC15A3 TOMM6 RSAD2 C1GALT1C1L LAMP3 XAF1 KLHDC7B CDRT4
